Paper: PMC11534819
Source: Rummagene, which extracts columns of genes from supplementary tables. Genes are given as human symbols even where the study used another organism, and not in the table's order.

Column: DataSheet1.PDF-3-Unnamed_1
Genes (17): ALB, CCL3, CCL4, CCR1, CXCL1, ESR1, FCGR3A, GH1, GNAI1, GZMB, HLA-DRA, IL17A, ITGB2, MMP9, PSMB8, PYY, TYROBP

Column: DataSheet1.PDF-3-Unnamed_2; DataSheet1.PDF-3-Unnamed_3
Genes (17): ALB, CCL3, CCL4, CCR1, CD209, CD28, CSF1R, CXCL1, FCER1G, FCGR3A, GZMB, IL17A, IL7, ITGB2, MMP9, TLR7, TYROBP

Column: DataSheet1.PDF-3-Unnamed_4
Genes (17): ALB, CCL3, CCL4, CCR1, CD28, CSF1R, CXCL1, FCER1G, FCGR3A, GZMB, HLA-DRA, IL17A, IL7, ITGB2, MMP9, TLR7, TYROBP

Column: DataSheet1.PDF-4-PIK3CA
Genes (19): ADIPOQ, CAMP, CCL18, CD28, CIITA, CSF1R, FCER1G, GAL, GHRHR, IL1RN, IL6R, IL7, INSR, LYZ, RARA, THRA, TLR7, VAV1, XCR1

Column: DataSheet1.PDF-4-ESR1
Genes (19): ADIPOQ, CAMP, CCL13, CCL18, CCL26, CCL3L1, CD247, FCGRT, HLA-DRA, IL1RN, IL6R, LYZ, MIF, MSR1, PDGFRA, PIK3CA, VAV1, XCR1, ZAP70

Column: DataSheet1.PDF-4-IL1RN; DataSheet1.PDF-4-IL1RN_1
Genes (19): ADIPOQ, CAMP, CCL13, CCL18, CCL26, CCL3L1, CD209, CD247, ESR1, FCGRT, IFI30, IL6R, LYZ, MSR1, PIK3CA, VAV1, VAV2, XCR1, ZAP70

Column: DataSheet1.PDF-4-Unnamed_1
Genes (20): ADIPOQ, CAMP, CCL13, CCL18, CCL26, CCL3L1, CD247, CR2, ESR1, FCGRT, IL1RN, IL6R, LYZ, MIF, MSR1, PIK3CA, SLC26A3, VAV1, XCR1, ZAP70

Column: DataSheet1.PDF-4-IL6R
Genes (19): ADIPOQ, ALB, CCL13, CCL18, CCL26, CCL28, CCL3L1, CR2, HLA-DRA, IL1RN, LYZ, MIF, MSR1, PIK3CA, SH2D1B, VAV1, VAV2, XCR1, ZAP70

Column: DataSheet1.PDF-4-ZAP70
Genes (19): ADIPOQ, CAMP, CCL13, CCL18, CCL26, CCL3L1, CD209, CD247, CR2, ESR1, HLA-DRA, IL6R, MIF, MSR1, PIK3CA, SH2D1B, VAV1, VAV2, XCR1

Column: DataSheet1.PDF-4-HLA-DRA
Genes (19): ADIPOQ, CAMP, CCL13, CCL18, CCL26, CCL3L1, CD247, CR2, ESR1, FCGRT, IL1RN, IL6R, LYZ, MIF, MSR1, PIK3CA, VAV1, XCR1, ZAP70

Column: DataSheet1.PDF-5-MSR1
Genes (12): CCL13, CCL26, CCL28, CCL3L1, CD209, CD247, FCGRT, GIPR, IFI30, PDGFRA, TSHB, ZAP70

Column: DataSheet1.PDF-5-IFI30
Genes (12): CCL28, CMA1, CMKLR1, CR2, GH1, GNAI1, LILRB3, PTAFR, PYY, RARA, SH2D1B, VAV2

Column: DataSheet1.PDF-5-PDGFRA; DataSheet1.PDF-5-PDGFRA_1
Genes (12): CCL28, CIITA, CR2, GH1, GHRHR, GNAI1, MIF, PSMB8, PYY, RARA, SH2D1B, TSHB

Column: DataSheet1.PDF-5-VAV2; DataSheet1.PDF-5-VAV2_1
Genes (12): CCL28, CIITA, CMA1, GNAI1, IFI30, LILRB3, MARCO, PDGFRA, PTAFR, PYY, RARA, SH2D1B

Column: DataSheet1.PDF-5-CAMP
Genes (12): CIITA, ESR1, FCGRT, GH1, IFI30, INSR, LILRB3, MARCO, NOX4, PDGFRA, PTAFR, RARA

Column: DataSheet1.PDF-5-LYZ
Genes (12): CCL28, CIITA, FCGRT, GH1, IFI30, LILRB3, MARCO, NOX4, PDGFRA, PSMB8, PTAFR, RARA
